Paper: PMC13745205
Gene lists read by software from the paper's tables and supplementary files (Rummagene). Names were converted to human gene symbols, whatever the organism studied; row order is not kept.

Column: v1.xml-Table_1-Antibody
Genes (7): PLOD1, AVP, PRL, OXT, HAP1, POMC, BRD2
